Paper: PMC9918153
Source: Rummagene, which extracts columns of genes from supplementary tables. Genes are given as human symbols even where the study used another organism, and not in the table's order.

Column: materials-16-00935.nxml--List
Caption: table was found to be 0.0957, which is less than 0.1, as shown in **Table 8**  The sensitivity checking procedure for all the PCMs values in Table 7C1C2C3C4C5C6C7C8C9
Genes (7): C2 C5 C7 C6 C4A C3 C9
